Paper: PMC3525217
Gene lists read by software from the paper's tables and supplementary files (Rummagene). Names were converted to human gene symbols, whatever the organism studied; row order is not kept.

Column: 1479-7364-4-6-402.nxml--Gene
Caption: Among the P450 genes, only **1**  Intronic polymorphism of the cytochrome P450 genes and of NADPH cytochrome P450 reductase (POR)CYP1A2CYP2C19CYP2D6CYP3A5CYP21A2POR
Genes (6): CYP2D6, CYP3A5, CYP21A2, CYP2C19, CYP1A2, POR
